Paper: PMC2654144
Source: Rummagene, which extracts columns of genes from supplementary tables. Genes are given as human symbols even where the study used another organism, and not in the table's order.

Column: pone.0004894.s001.xls-Sheet1-IRF_Profiles_for_TRIMs_in_Table_-_PROMO_Analyses
Caption: regions of several IFN-induced TRIM genes with matrix similarities exceeding 95% (Figure 5, and **Table S1**)  In silico identification of IRF binding sites and ISRE within human TRIM gene promoters. Raw data sets for IRF binding sites and ISRE for both PROMO and MatInspector. Numbering is based on the transcription start site at position 1000. PROMO displays TRIMs and potential IRFs as indicated, along with calculated start and end positions of transcription factor (TF) binding sites. Dissimilarity values give the percent difference in sequence similarity between the input TRIM sequence and the calculated TF consensus matrix. RE, or random expectation, yields the probability that the TF consensus binding sequence would occur by chance, where 0.1 denotes 1 occurrence in every 10∧4 bases. MatInspector displays TRIMs, potential IRFs, start and end positions, as well as core and matrix similarities as indicated. Sequences for potential binding sites are shown from both programs.(0.04 MB XLS)  Click here for additional data file
Genes (56): ACTB, ADAR, APOBEC3F, APOBEC3G, B2M, CSF1, H4C16, MEFV, MID1, MX1, OAS2, PML, PPIA, STAT1, TLR4, TLR9, TRIM11, TRIM13, TRIM14, TRIM16, TRIM21, TRIM22, TRIM23, TRIM24, TRIM25, TRIM27, TRIM28, TRIM31, TRIM32, TRIM33, TRIM35, TRIM38, TRIM39, TRIM4, TRIM40, TRIM43, TRIM44, TRIM45, TRIM47, TRIM49, TRIM5, TRIM51, TRIM55, TRIM56, TRIM59, TRIM62, TRIM63, TRIM64, TRIM66, TRIM68, TRIM69, TRIM7, TRIM72, TRIM8, TRIM9, TRIML1
